Paper: PMC9741104
Gene lists read by software from the paper's tables and supplementary files (Rummagene). Names were converted to human gene symbols, whatever the organism studied; row order is not kept.

Column: foods-11-03761.pdf-2-Symbol
Genes (9): CASP10, BAK1, TNF, TP53, BCL2, TP53BP2, CIDEB, CIDEA, HRK
